Paper: PMC6530069 (part 1 of 3)
Source: Rummagene, which extracts columns of genes from supplementary tables. Genes are given as human symbols even where the study used another organism, and not in the table's order.

Column: 12864_2019_5802_MOESM4_ESM.xlsx-Late_Chond_-_Darkblue_-_1-name
Caption: genes for each of these sub-populations (Additional file 2, Additional file 3, Additional file **4**)  Genes with enriched expression per cell population in sample HH31. Genes enriched in the different cell clusters, calculated to be differentially expressed between each cell cluster and the rest of the cells in the sample. p_val: originally calculated p value; avg_logFC: average log fold-change relative to the rest of the cells; pct.x: percentage of cells in the focus cluster expressing the gene; pct.rest: percentage of cells in the rest of the clusters expressing the gene; p_val_adj: p value adjusted for multiple testing; cluster: cluster number in the main text and figures; gene: ENSEMBL gene identifier; name: gene symbol, or name when available; enrichment: ratio of pct.x: pct.rest. (XLSX 395 kb)
Genes (142): P4HB, THBS1, FERMT2, CREB5, RPS17, PGAM1, LMO4, LRIG3, UBA7, TCF7L2, RPL27A, UBL3, PTN, CHRDL1, COQ8A, PRDX4, RPL29, FGFBP2, COPE, BTG1, SCD5, RPS27, TRIAP1, MAP1LC3C, RPS29, HDAC1, COL9A1, SPON1, COTL1, RPS23, HIF1A, SLC41A2, ACKR3, GPX3, SHROOM4, COL9A3, GJA1, FAM89A, IRX1, PKM, GMPPB, COL14A1, TIMM10, NOPCHAP1, PXDC1, CD24, UBB, FGFRL1, COPZ1, SLC35E3, PPFIBP1, LRRC17, CRTAP, STK26, FKBP7, ALDOC, VIM, COL2A1, RPL22L1, FGF10, P4HA1, LRP1B, SNRNP25, RPS25, SLC25A36, NET1, TPI1, FZD9, CCDC80, DHRS3, NCOA4, TFRC, TGFB2, COL9A2, SH3BP5, GNG5, RPS16, SEC14L1, SELENOM, NKX3-2, NCAM2, ADSS2, ACBD7, CDH11, SERP1, DYNLL1, PLAC9, PTP4A1, ECH1, MGST1, RPL34, CNMD, FKBP9, RHOC, ERBB3, FRZB, GPI, SOX9, RRBP1, INHBA, ACAN, FIBIN, SNORC, SOX6, FGFR3, VCAN, SERPINH1, ARL1, ROMO1, ETV1, SOX5, PAPSS1, RAB3IP, SEC61B, FGFR4, WWP2, RLBP1, KIF21A, OAT, PPIB, SGCA, ENO1, IDH1, NOG, RPL36, GAPDH, TSC22D1, FKBP11, STMP1, RPS26, SEMA3C, ANXA11, CREB3L2, SEC61G, SLC16A1, MOB2, BMPR1B, LDHB, COL11A1, MATN4, SERPINE2, EIF3H

Column: 12864_2019_5802_MOESM4_ESM.xlsx-Early_Chond_-_Lightblue_-_2-name
Genes (59): PTN, CHRDL1, SNAI1, GLI2, SOX5, OAT, LTBP1, GPC1, LRIG3, ENO1, FGF10, SLC41A2, PIEZO2, OLFML3, EEF1E1, SOX8, MOB2, PFDN4, THBS1, MGST1, JUN, UBL3, FGFR1, BTG1, RUNX2, COTL1, IL11RA, CDH11, LSP1, NOC4L, MAP1LC3C, CREB5, EIF3H, CCDC80, VIM, FRZB, MT-ATP6, TAX1BP1, CSRNP1, RASL11B, TCF7L2, MRPL13, WNT5A, SOX9, PCDH18, FAM89A, EGFR, TSC22D1, NCOR2, VCAN, NET1, FZD4, TGFBI, ADGRL2, CD24, TLL1, LMO3, ESD, SCD5

Column: 12864_2019_5802_MOESM4_ESM.xlsx-nsCT_-_Maroon_-_3-name
Genes (42): MRPL13, FHOD3, IGFBP5, NBL1, AKR1D1, COL5A2, TSC22D1, PBX3, PLOD1, ALLC, ANXA6, TGFB2, LDHA, TUBAL3, SCP2, NR2F2, KIFAP3, TGFB3, SHISA2, PRRX1, HNRNPA1, NCAM1, SLC8A3, MECOM, ZFHX4, ZFHX3, RNF220, ENO1, ADAMTSL3, GAS2, GNG11, GAPDH, LSP1, MEOX2, TGFBI, COL1A2, COL5A1, SVIP, HOXD12, ANO5, SEMA3D, MT-ND6

Column: 12864_2019_5802_MOESM4_ESM.xlsx-Interdigit_-_Lightgreen_-_4-name
Genes (41): SNAI2, MT-CO2, MT-CO3, ARID5B, HIPK2, MSX1, DHRS3, S100A10, MT-ND4, FGFR2, GNG10, CYTL1, RPS12, HOXA6, ID2, SCARA5, DLX5, RYBP, SLIT3, SYNE1, HOXD12, HOXD11, MSX2, OSR1, AKAP12, SDC2, RBP5, PCDH11X, ITGA8, RDH10, AP1S2, BAMBI, CALD1, MAFB, GALNT1, MMP2, CST3, ACTB, PDGFD, IGFBP4, EIF3E

Column: 12864_2019_5802_MOESM4_ESM.xlsx-Skin_-_Purple_-_5-name
Genes (196): EGFR, RPS23, RPL28, NREP, ATP2B4, ASNS, S100A6, RPS14, CD81, RALA, PKP4, ATIC, HOXC9, EN1, RSRP1, RPS13, ITM2A, TPT1, LIFR, MT-ND1, ANTXRL, CD99, APLP2, DMD, RPL10A, ZNF593, RPS16, DCN, ESRP2, RPL19, DSP, FERMT1, ARID3A, FAU, P4HB, RPL37A, FAM204A, RPS6, STMP1, CHD7, RPL38, TRAPPC2L, IGFBP2, KICS2, CHMP2B, GPI, HIC2, RPL30, GPC1, LDAF1, YWHAB, RPL23A, TOMM7, RALGPS2, TSPAN13, DST, BTG1, RPL21, STMN1, RPS3, RPL32, RPL8, COL3A1, PGLS, ATP1B1, MYL12B, BCL11A, LGR4, RPS19, RPS27, JUP, SUMO1, EIF3K, ASAH1, ANXA2, S100A11, CD2AP, COPA, POFUT1, TJP2, COL14A1, CASP6, NFKBIA, CLSTN1, GNPTAB, PEBP1, COL17A1, PPFIBP1, WLS, RPL22, RPS12, RPL23, RPS29, MBP, CRIM1, RPLP2, RPL29, IRF6, PTPRF, DNTTIP2, GCAT, ITM2B, EIF2S3, MAP7D2, DBNDD2, RPL13, MT-ND3, TFPI, RPL26, RPL36A, SH3BGRL3, LMO7, RPL9, ATF4, HOMER2, MT-ND6, RPL31, RPL37, PHGDH, GNG5, CISD2, KRT17, GPX1, WNT6, INPP5A, EMX2, RPS3A, S100A14, RPL12, SEMA3D, CKB, STK26, CDH3, CLDN3, SOSTDC1, RPS15, KCTD1, RPL36, PTTG1, MPZL3, NFKBIB, MDK, EEF2, RPL34, HEXB, LMAN2, FGFR2, PDGFA, ATP1A1, RPS10, MGP, PRELID1, RPL3, CYB5B, TMSB4X, SMC3, CUX1, CKLF, EPCAM, TPM1, PDLIM1, TOMM5, TLCD1, FBLN1, CXCL14, HOXC10, RACK1, RPS25, DNMT3A, KRT19, EMP2, POGLUT1, PIGK, FTH1, RPLP1, RPS17, RPS15A, RPS21, EEF1A1, C1D, FN1, TXNDC17, RBBP8, HSPA2, ECM1, SPARC, MYH9, BSG, MRPS6, CLDN1, ADAMTS17, NDUFAF8, EIF4B, MT-ND2, TFAP2A, RPL27A

Column: 12864_2019_5802_MOESM4_ESM.xlsx-Skin_-_Pink_-_6-name
Genes (415): NASP, YBX1, LDHA, SNRPA1, GOT2, ATP5MC2, CAPZA1, VDAC2, SCP2, PBK, UQCRH, SEC11A, GNG5, GAPDH, SEC61B, CZIB, HSPA9, BUD31, PEBP1, NDUFB3, MRPS23, ZFHX3, RFC4, HSP90B1, AURKAIP1, ATP5MC1, MRPL2, SSBP1, NAP1L1, SNRPB, CSDE1, THOC7, CHCHD2, COXFA4, COX6A1, EBNA1BP2, CHMP4B, ABCE1, MIF, MICOS13, GABPA, NDUFA8, SNRPC, FKBP1A, NR2F2, HNRNPH1, NDUFB4, YWHAE, ODC1, DPCD, MRPL23, UQCRC1, KIFAP3, RWDD1, PSMB2, MT-CO2, BRD7, ROMO1, NDUFS8, TXN, ANP32E, TAF15, BEND5, LYPLA1, ACP1, NDUFB6, YWHAZ, MCTS1, EIF4EBP1, MFAP2, TUBA1A, TCF12, PSMC1, CCDC59, CCT6A, UQCR11, CHST9, HSBP1, SMARCC1, PSMC6, PPA1, CCT3, PRDX3, COPB2, PARP1, OAZ1, MDH2, MCM6, COPS9, SPOCK1, HMGN5, ENY2, HNRNPH3, TGFB3, RBBP4, BZW1, HMGN2, PRDX1, PIN4, NDUFV3, HDGF, FSTL1, NBL1, MRPL14, USP7, BZW2, EIF2S1, GKAP1, CCT7, NDUFA5, MRPL9, MCM3, VCP, NUDT21, HNRNPA2B1, DBI, FTH1, GSR, HNRNPM, UQCR10, CAPZB, NUTF2, DDX1, PSMA2, NDUFB10, CYCS, MRPL33, SUMO2, TMSB15B, ERH, CKAP2, SERP1, CIRBP, GTF3C6, ATP5PD, SRSF1, YWHAB, PCLAF, HMGN1, HP1BP3, SNRPD3, LLPH, ACAD9, NHP2, DUT, CHD4, SELENOW, SEC61G, UGDH, PCBD2, ELOC, SSBP3, DYNC1LI1, PSMB4, ACAT1, POLR2I, PTTG1, FKBP3, CCDC86, CLTA, TPI1, TCP1, SYNE2, KGD4, REXO2, SF3A3, PSMD13, HYPK, AKR1D1, TUBB2A, NOL9, SKIC8, MOCS2, ACLY, ATP6V1G1, PSMD14, BIRC5, INIP, NDUFA12, HMGB2, SMARCE1, MCM2, PDIA3, PGK1, EDF1, UBC, PRELID1, VDAC1, H2AZ2, SUMO3, ATP5MK, MRPS26, CDK1, MTIF2, MCRS1, PSMD3, PSMA5, ZC3H13, OTUB1, VPS72, MLF2, CHURC1, PPIL1, NDUFB9, MRPS31, SYNCRIP, HMGB1, UQCRQ, CWC15, TBCA, PPID, PFDN5, PPIB, POLR2L, C9orf78, PSME3IP1, SNRPF, CCT4, NDUFB1, MAGT1, HSP90AA1, CCT5, HNRNPDL, ANP32B, POLR1D, LSM3, LSM5, HNRNPU, UBE2V2, NDUFB2, CKS1B, PSMA3, CBX1, SOD1, MRPS21, AP2M1, MRPS18C, NOP16, PPIH, TALDO1, MRPS12, SSR1, SFPQ, PSMD7, PSMD4, RDX, TCEA1, LMNB2, U2AF1, COPS5, ATP5MG, PHB1, DCAF13, TYMS, METAP2, OST4, RFC2, ALLC, PSMG3, HNRNPD, SRSF3, ADRM1, SF3B5, ACVR2B, DNMT3B, SRI, EBAG9, POLR2E, PHF5A, UQCRB, AK2, NDUFA11, NONO, MICOS10, CNOT7, SNRPE, STMN1, WSB2, ATP5F1B, PFDN2, HMGB3, WIF1, ATP5MC3, TPM3, BMERB1, LSM6, RBM19, TOP2B, PSMB1, MRPL51, EIF1, COX5B, FLAD1, SERBP1, CYRIA, BSG, TPR, SPTSSA, HNRNPK, EIF5, COX7C, NDUFA6, SET, NDUFS5, RTRAF, COL1A2, MAPRE1, GCSH, EMC8, SNU13, TIMM8A, SNRPG, NUCKS1, ALYREF, ATP5MF, MRPL47, CCND1, ANAPC16, DSTN, EIF4G2, MT-CYB, RUVBL1, PRRX1, FABP7, TWIST2, DDX46, CLNS1A, NDUFA2, DYNLRB1, DBN1, SNRPD1, MCM5, EI24, GPX1, PSMA7, HNRNPAB, SNRPB2, NUP37, PPIA, HAS2, TOMM5, ATP5PF, USP10, COPS4, SEM1, GHITM, MRPL27, IMP4, OAZ2, NUDT16L1, PDCD5, ARPC2, HNRNPR, NUDT1, SMARCA5, FANCL, SAP18, EIF5A2, MRPS11, THOC5, PFN2, NDUFS6, DYNLT1, SSRP1, TOP1, LSM12, NDUFC2, COX7B, HNRNPA3, COX6B1, TOMM6, H2AZ1, ACTR6, SMARCB1, POMP, HDAC2, GINS1, EIF4H, HSP90AB1, TMEM258, NDUFA13, PTGES3, DHFR, CCT2, SUMO1, IMMT, CCT8, PSMD1, EVL, DCTN3, TIMM13, MRPL40, ACTB, DENR, HACD3, RPA3, MAGOH, MRPL18, PSMC5, COX7A2, ELOF1, C1QBP, HSPE1, SELENOK, MECOM, SLIRP, AXIN2, PSMB3, HSPD1, RAN, DNAJC19, UBE2N, PSMA4, SUCLG1, GNAI2

Column: 12864_2019_5802_MOESM4_ESM.xlsx-Cycling_-_Red_7-name
Genes (189): PSMC3IP, CHAF1A, SNRPD1, DNAJA1, TPR, KIFAP3, ATP5MG, KIF2A, LSM8, COL6A1, HAT1, HAUS6, BRCA1, FANCL, LMNB2, PCLAF, HSPD1, KNSTRN, EIF5A2, TWIST2, BID, MIF, HELLS, SSRP1, MRPS26, POP5, RBM25, SLC25A44, GCSH, KIF4A, RIF1, RRM1, PSIP1, H2AZ1, TUBB2A, CHEK1, ATP5IF1, YWHAH, PAICS, SLBP, NCAPH, NDUFS5, FUBP1, KIFC1, RRM2, WIF1, IFT20, SNRPB, CDCA3, ERGIC2, HSP90AA1, CA9, CENPK, NHP2, RNASEH2B, TFDP2, TIMM10, TK1, XPO1, RFC1, FEN1, SEM1, COX5A, NUDT1, ATAD5, UQCR10, HPF1, RFC4, MT-CYB, WDR76, FABP7, MGME1, ALYREF, POLE3, SMC4, RBBP4, RFC5, INCENP, RAD18, MRPL27, ATP5MC3, PPIG, NAP1L1, HNRNPAB, NUF2, RBM14, PBK, IPO9, BAZ1B, SRSF2, LAP3, DPYSL2, WDR77, TUBA3E, MT-ND4, OST4, SRSF6, MCM6, CHTF8, SF3B3, DHFR, LNPK, TUBA1A, MSH6, SPC25, ARF6, NUSAP1, TIMM44, TYMS, HOXD13, PHPT1, SRSF1, NDUFAF1, NOC2L, HMGB1, SUMO3, CENPF, TOMM6, CCT4, MCM5, PDZD11, C12orf57, RPA2, ELOF1, RNF122, ZNF207, LBR, CDH2, RAD51, MCM3, PRRX1, GMNN, FKBP4, RPA3, CDC45, DDX46, NOL9, TMPO, ANP32B, UHRF1, HMGN2, C1QBP, CENPS, RPA1, SNRPA1, HBE1, YBX1, DDX24, RFC2, UBE2T, LARP1, FKBP3, LSM6, TIMM8A, TOP2A, ATAD3A, SNRPG, SNRPE, DNAJC9, SIKE1, MICOS10, MRPS12, PCNA, HYCC1, NDC80, CSNK1G1, POLR2L, MRPS21, CLTA, EMC6, SRSF10, MECOM, MAD2L1, TPI1, DEK, FMC1, SMC2, CCND1, NASP, DUT, USP1, HSPA8, MBD3, GINS1, SELENOH, CHCHD2, MCM2, MKI67, TIMM13

Column: 12864_2019_5802_MOESM4_ESM.xlsx-Distal_-_Yellow_-_8-name
Genes (96): PPFIBP2, MEX3B, RPL34, BAMBI, RELN, MT-CO2, GPC3, RPL7A, NEK6, TMSB4X, RPLP1, RPL23A, ZEB1, ACOT9, MT-CO3, RPS20, MT-CO1, MSX2, NPM1, EFNB1, LHX2, ITGA8, GNG10, RPS21, CDKN1B, SVIL, CSRP2, SPARC, RGS3, OLFM1, CALB2, LUM, EPB41L2, SFMBT2, RPL38, PHLDA2, NCAM1, MT-ATP6, COL6A1, RASSF2, SERPINF1, RPLP0, LIMD2, SCARA5, DLX5, APCDD1, PLCG1, TFAP2B, PLCB4, NDFIP1, THBS4, CXCL14, WLS, SAT1, MT-CYB, DAAM2, RPS3, QDPR, P4HA3, LRP1B, BMP4, FAU, H3-5, RPL36A, RPL22, WNT5A, GALNT9, NKD1, ST3GAL1, PHGDH, RPL28, DACH1, DUSP7, KICS2, RPS27, WFDC1, DENND1A, ECRG4, WIF1, CENPX, TP53I11, EXOC4, RNF122, DAAM1, RPS19, BRINP2, MSX1, TCIM, PCDHGA2, RPS29, PCP4, COL6A2, PALM2AKAP2, CALD1, SEMA5A, ANKRD26

Column: 12864_2019_5802_MOESM4_ESM.xlsx-Cycling_-_Indianred_-_9-name
Genes (1097): OGT, DNAJC2, PSMA5, COPE, TMEM256, PRDX6, BCCIP, SLC25A3, DBI, PTTG1, CAPZA2, BIRC5, RUVBL1, RTRAF, OPA3, PSMC5, EDF1, WBP4, SRSF3, HYOU1, LSM8, KPNA2, SS18L2, PPIH, TMEM141, CCT6A, MRPS18C, MRPS6, NDUFA13, MOSPD1, COMMD8, PRPF8, RAB5C, PHF6, COX7A2, LMNB2, SUCLG1, SDE2, SDF4, PSMC6, CPSF6, GLRX2, COMMD2, CENPX, FKBP3, ASPM, SRF, ABCE1, ELAVL1, TUBB2A, NDUFS6, SP1, NOP58, TRNT1, SNRPB, FKBP4, TBCA, NDC80, RRP15, CCT3, CTNNA1, UCHL3, H2AZ2, PTP4A2, SYF2, U2SURP, SOD1, PPIG, CDC42, RUFY1, TAF13, CHCHD3, AP2S1, RBM17, MRPS22, WSB2, RALBP1, HADH, DYNC1H1, SFT2D1, COL1A2, GOT1, CDK2AP1, CENPS, MACF1, AHCY, HOXD12, CWC15, RAP1B, YWHAB, ACTG1, CNPY3, HYPK, REEP5, GRB2, ATP6V0C, TSG101, PTGES3, DKC1, ARPP19, NASP, HADHB, PHB2, BID, CNBP, UBE2A, CACTIN, SMIM7, ARCN1, LTO1, PSMC2, PCNT, OAZ1, BLMH, HMGN1, PKM, CENPH, ATP23, CTSV, DPAGT1, OLFML3, YWHAE, TPRKB, AARS1, PPP1CC, PRKAR1A, OAZ2, ATP5MK, ATP5MG, CANX, THOC2, COX17, PAIP2, NDFIP1, RBX1, BCAS2, CYCS, COA5, MAK16, MPHOSPH10, MRPS25, TKT, TMEM263, TCEA2, NUP85, SETD1B, UHRF1, NDUFS2, MRPL41, UBE2B, KRTCAP2, LYAR, GNL3, PLK1, DLGAP5, COMMD7, SUPT4H1, MORF4L1, MAD2L1, CIAO2B, CLTC, CARS1, CDC42EP4, MPC2, DAAM1, ILF3, NTMT1, EBAG9, GET4, UBE2G1, PRRX1, DENR, ZNF644, RPL7L1, NOTCH1, TXN2, PPIL1, HSPE1, AKR1D1, MRPL15, WDR5B, HDGFL2, TMSB15B, API5, CLTA, OSTC, H2AZ1, PSMD2, EVL, NAP1L1, EIF2B4, GEMIN6, CCT7, SEC61B, VPS72, MRPL14, KIF20A, NDUFB6, RBM14, PSME3, COX7B, COX5B, CDKN3, MPHOSPH6, MOB3A, DHX29, NDUFA2, SSRP1, BTF3L4, SNAPIN, SMC3, NDRG3, HAUS1, GTF2A2, COPS5, KIF4A, ECHS1, UQCC6, CNOT7, SNRNP27, DPYSL2, MFAP2, ATF4, CDV3, FERMT2, SUMO2, NDUFA5, TPR, MRPS17, CHMP7, ESF1, YBX1, PPID, KLHL15, EIF1B, PPP1R9B, FUBP1, XPO7, TCEA1, SNRPD2, MRPL50, SAFB, SRP9, POLR2E, RWDD1, NDUFC2, PTPN11, KIF2C, PSMB1, DDRGK1, SNRNP40, PTMA, TOMM6, ZBED4, ATG3, GSK3B, TMEM14C, CDCA3, BRD1, ITGB1, PPA1, MYBBP1A, SPAG1, C4orf46, ACBD6, FAM162A, ARID4A, HNRNPAB, THAP7, LIMD2, ADD1, OTUB1, NEMF, TIMM8A, SDHD, NDUFAF2, TRAPPC6B, TMF1, TOP2A, NBL1, MRPS7, CCNB3, TAF12, HDAC2, FLAD1, ACLY, AP3D1, PSMD7, DTYMK, PPP2R5A, ZC3H15, PSMB4, TET1, PMP22, DARS1, ACAA2, POLR2F, ARPC2, GOT2, PSMB3, ACTB, NDUFS4, RPN1, SLC25A44, EIF2S1, HNRNPA2B1, BMS1, SNRPA1, CNN3, NDUFS5, VAPB, PDIA3, PLCG1, FYTTD1, COMMD4, MAPRE2, WDR1, HSPA4, SEC13, MTA1, TOP2B, BAG3, STMP1, EMC6, ACTR10, CAPRIN1, XBP1, UQCRH, GORASP2, SEC61G, VPS29, SRRD, HMGB3, RAD21, SCAF11, ATP5PD, SFPQ, GSPT1, NUP37, CWC22, SS18, PTRH2, YTHDF2, CHCHD6, HIKESHI, LSM3, GTF2H5, NUTF2, POLR2D, RSL24D1, MICOS13, ACAT1, AP2M1, MRPS31, MGST3, MARCKS, ARL6IP1, SERBP1, CETN2, MACROH2A1, BUB1, CKAP5, NDUFB4, INCENP, ENY2, NSD2, PPP1R12A, EPB41L2, VMA12, MRPS33, GCSH, EI24, MRPL35, MDH2, EIF4A3, POLR2L, PDCD5, PDHA1, MACO1, MAPK6, CBX1, RRP1B, MRPL58, RSRC2, NDUFS7, DPCD, IMP4, ZMAT2, POLR1C, MRPL57, PDAP1, CLDND1, DBN1, MRPL34, NCS1, DCTN6, ACO2, STRAP, VAMP4, CHD4, ARPC4, CHMP3, SMARCE1, UBE2T, DDB1, KRR1, LUC7L3, ABITRAM, KIFAP3, CHCHD2, ARHGAP19, NCBP2, UBE2G2, COA3, SCD5, ESPL1, SRSF2, EIF2D, SAFB2, DRG1, FABP7, PHB1, METAP2, MRPL18, PSMC3, MCRS1, LSM7, EIF5B, PFDN1, TIMM23B, GABPA, GNG2, DNAJB12, COA7, PHAX, EIF1, UBE2F, HDGF, NOP16, DNAJC7, COX6A1, ISCA1, CHMP5, SNX3, POLR1D, UBE2V1, TXNL1, IDH1, PAK1IP1, PAPOLA, MRPL33, XPO1, CKAP2, KNSTRN, PGK1, SSBP1, NDUFA12, IAH1, SMU1, EIF1AY, PSIP1, MRPS10, CBX3, SBNO1, TALDO1, NDUFA6, PSMD6, CNTRL, CKS1B, SPEN, EXOSC2, SNRPB2, CCNB2, LSM5, SNRPC, TIMP3, RHEB, ST13, PNRC2, NUDT16L1, DPM1, ITPA, SUMO1, UQCRB, ATP5MC1, PPP4R3B, SNX12, CIRBP, AKR7A2, RPN2, ELOF1, RBM18, PTBP1, ANP32B, HSPD1, HMGB2, DYNLRB1, ABRACL, PSME3IP1, CKS2, CFAP20, NUP188, SNRPG, ZC3H13, PAFAH1B1, DDOST, VCP, TRAPPC2L, RPF2, SF3A2, SMARCA5, EIF5, NIPSNAP2, UBE2I, PSMC1, EZH2, WDR36, DR1, CDC20, USP8, PSPC1, ELOC, DEK, BCLAF1, REXO2, COX6B1, FMC1, TIPE1, CCT4, SF3B6, LARP1, ODC1, SMC5, C1D, SNRPE, UBE2S, TMSB4X, AAAS, KIF15, MEAF6, EMC1, MRPL32, CCDC12, ATP6V1D, CHMP4B, QDPR, TXNDC12, MRPL40, TFDP2, UQCR11, FUBP3, MTRFR, NHP2, ACTR6, HMGN2, PSMA3, AP2A2, SF3B3, ORMDL2, PRDX3, EIF4EBP1, TCP1, BSG, PSMF1, TIMM17A, CHRAC1, SDHA, HNRNPR, GNAI2, TPX2, MRPL23, JPT1, DTD1, PPP1CA, THOC7, SON, TCERG1, SSR4, PNN, DNAJA1, BUD31, NAP1L4, RNPS1, CAPZA1, CSNK1D, SF3A3, IFT52, NOP14, PDCD6, CYB5B, MND1, ILF2, RBBP4, SOD2, NUCLEOLIN, PPP1R2, COPZ1, ISCU, USP10, SRSF6, SEM1, ERH, GTF2F2, UBE2E3, COQ7, DHX15, CCT8, SRSF10, PARP1, RARS1, HNRNPM, ADH5, LLPH, UPF3B, UBQLN1, BRD2, MZT1, HAT1, PSMD4, UQCRQ, MANF, SMIM19, HNRNPK, ZNF639, NONO, TFAM, MRPS21, AP1S1, RPE, RAD23A, PARK7, NDUFA8, SURF6, KRAS, TXN, TIMM22, EIF3I, SKA2, UBE2C, GDI2, BZW1, PSMD14, UBE2V2, H3-5, MRPL45, LSM12, SRSF7, ZNF706, SET, MRPS23, SRP14, RYBP, UBA2, G3BP1, SEH1L, PNRC1, VBP1, H3-7, PPP2CA, YWHAZ, FANCL, NEK6, PDIA6, PPP1CB, BUB3, KHDRBS3, PITPNB, HMGB1, FUNDC1, SF3B5, CAPZB, PA2G4, THRAP3, PRPF38A, ATP5F1C, MT-CYB, IFT54, PCBD2, SREK1, PIGX, NUF2, ITGB1BP1, RNASEH1, SPCS2, TPM3, RER1, NFIB, GLRX3, BABAM1, COMMD10, PPP1R7, COMMD5, PBX3, HNRNPDL, UCHL5, TAF3, IK, ITM2A, BZW2, MICOS10, NDUFB10, TTK, MAP1S, RBMX, CENPF, ALDH9A1, LAMTOR5, ZRANB2, PFDN5, SUMO3, MRPL9, MRPL24, ATP6V1G1, ETFA, PDHB, SPTSSA, LBR, PIN1, HAUS2, KIF23, MYL12A, RAN, DNAJA2, SLTM, ATP5MF, TUBA1A, PHPT1, SVIP, SAP130, LMAN2, CHCHD5, PRELID1, ATP5F1B, AURKAIP1, CCDC86, MRPL27, SP3, KIFC1, EIF2A, ADRM1, PPP2R5C, MAGOH, EWSR1, POLR2B, BEND5, ODF2, LSM6, PSMA4, USP7, VTI1B, RNF7, MTX2, TMEM60, DGCR6, DNMT3B, DPY30, ITSN1, PDS5B, SNX1, CNOT8, LRRC59, COPB2, TPI1, ARPC5, RAB1A, TERF1, CORO7, SSR2, XRN2, IMMT, SMS, RPA3, CCNYL1, HSP90B1, LUC7L2, SSBP3, SDHB, MED10, LDHA, FBXO9, UBE2N, HNRNPH3, ZNF326, SNU13, UBE2D3, GSTO1, CLNS1A, SLIRP, MTDH, MRPL19, CARHSP1, NDUFB1, RPF1, SUDS3, EIF3J, XPO5, RDX, STX2, RWDD4, NDUFA10, PUM1, TCF12, ACAT2, EBNA1BP2, AP3M1, LARP7, HSBP1, OCIAD1, KPNA3, CCT5, CREBBP, ECI1, CIAO1, CEP290, CRABP2, UTP23, PHF5A, SH3GLB1, PSMD9, ZNF207, HNRNPA3, WASL, NAA40, CCT2, CENPE, POLR2H, ARF5, YME1L1, BPTF, AKIRIN2, PMPCB, TMPO, U2AF1, DYNLL2, THYN1, AZIN1, UBXN4, HSPA9, CD81, ACP1, TIMMDC1, KIF11, HMMR, CNIH4, GJA1, DDX46, PPIA, ANAPC16, MATR3, GPX1, MED21, MDH1, PGRMC1, RAB14, MRPS26, INIP, HSPA8, UQCRC2, MTPN, DMAC2, VDAC2, SCP2, DCTN3, MYL9, BUB1B, CACYBP, POMP, CCDC59, RAMAC, RNASEH2B, MAPRE1, SRSF1, TOP1, STMN1, DDX5, AGO1, PSMD3, SPCS3, BRIX1, TAX1BP3, TMEM258, PSMG1, HMBS, PHF14, NDUFB9, RANGAP1, NOP56, MED28, SNRPD3, SDCBP, ARPC1A, MRPS18A, RAB18, MBNL3, POLR2C, MRPL30, SELENOW, MRPS5, SUGT1, ANP32E, C11orf58, SIRT6, SMC2, POLE3, TMED10, SF3A1, MRPS11, MKKS, FXR1, IP6K2, GNB1, SPTBN1, NAA20, GHITM, PSMB2, BRD7, KAT6A, MCMBP, SEC62, KARS1, TSPAN3, CCDC15, DYNLT1, MRPL53, UBL5, FKBP1A, RAB7A, PCDH18, SSR3, AIMP2, TTYH3, SRSF11, PFN2, GNA11, SMC4, TRA2A, SNW1, NDUFB5, TRA2B, CISD1, WNT5A, ATP5MC3, GPATCH11, WIF1, MRPL28, TCOF1, PFDN2, NDUFB3, PBK, UQCR10, HNRNPH1, CIAO2A, MIF, MLF2, HDDC2, NIFK, KGD4, NOL7, NUCB2, OST4, VDAC3, BRD4, NDUFA1, PCLAF, ATP5PB, GLRX5, ATRX, PRDX1, MRPL48, KPNA4, HEMK2, EIF4G2, MACROH2A2, CHMP6, SRP19, CEBPZ, UBB, MRPL51, DNAJC8, RTF2, MT-ND2, DYNLL1, HARS1, SNRPF, RBM22, CMTM3, HNRNPD, SAP18, SELENOK, PHF20, HSP90AA1, PSMG3, CENPV, TOMM22, EMC2, NDUFV3, CENPW, CD320, CTNNB1, SMAP2, YWHAG, GEMIN2, MCTS1, DSTN, POLR2I, TACC3, AK2, CHD2, HNRNPU, TMEM183A, RBM7, PSMG4, ERLIN2, UTP11, MRPL42, CSRP2, YWHAQ, GTF2IRD1, FDPS, ATP5PO, AIFM1, PSMA7, KDELR2, PSMA6, SRRM1, MED4, FZR1, HOXA11, CSDE1, TAF15, TAF5, GTF2E2, PRPF40A, PUF60, DLD, IGF2BP3, TUBB, ARL5B, TMED2, LARS1, TVP23B, SMARCC1, HMGN5, HP1BP3, ARL1, USP16, TMEM167A, SELENOS, TMED5, CDC5L, GPBP1L1, UBE2L5, EIF4H, RPA2, PSMA2, NUCKS1, SPCS1, NDUFA11, NUDT21, DLGAP4, UBE2K, RBM12, COPS9, DNAJC9, CDK11B, FCF1, EIF4E, UQCRFS1, IFT20, SYNCRIP, SNF8, SMARCB1, RNH1, CHURC1, PDCL3, PPP1R3E, LSM14A, NARS1, MRPS14, PSMD12, ACVR2B, MAP2K1, SNX6, PEBP1, ZCRB1, TAX1BP1, UBC, CDK1, UFM1, NDUFS8, PPIL3, DNAJC15, PCP4, ARHGAP5, AP3S1, PGAM1, NKAPD1

Column: 12864_2019_5802_MOESM4_ESM.xlsx-Interdigit_-_Olivegreen_-_10-name
Genes (13): CST3, PRRX2, BMP2, PITX1, RDH10, AKAP12, STAU2, ID2, MSX2, HOXD11, BAMBI, GALNT1, SNAI2

Column: 12864_2019_5802_MOESM4_ESM.xlsx-Cycling_-_Darkred_-_11-name
Genes (697): VDAC2, IK, BBIP1, GABPA, EIF5B, COL5A2, SPAG1, BUB1, KIFC1, CCT3, TIMM17A, EFTUD2, RFC5, PTMA, NUCKS1, HNRNPA3, AHSA1, NAT10, HERC2, AHCY, POP5, GCSH, TAX1BP3, ARHGAP19, GOT1, CENPE, IMMT, HDGFL2, MARCKS, ILF3, BABAM1, DDX27, HNRNPA2B1, BPTF, TCERG1, MRPS5, LSM6, SUGT1, PHRF1, SELENOH, TTK, TMEM131, CHAF1A, TOP2A, DNAJC7, HIGD2A, RNF20, TMED5, EHMT1, CWC15, POC5, LPAR1, PPIG, CSNK1G1, ZNF207, GNB1, TOP2B, PSMA5, KIF2C, UBE2E3, FUBP3, SPTAN1, TUBB, SNRPD1, HMGN1, SRSF2, CENPX, ACLY, SMARCB1, SELENOW, YBX1, RBBP4, GNL3, TAF12, SERBP1, SON, SMC4, DYNC1I2, TIA1, IFT20, EBNA1BP2, GATAD2B, YWHAE, C4orf46, CKAP5, ANKHD1, YWHAZ, DAAM1, PCP4, POLR2J, THOC5, NUSAP1, INCENP, SLC25A5, DKC1, PDZD11, ZNHIT3, ARF5, ELOC, CCDC59, HNRNPR, NDUFB3, MT-ND4L, NAP1L1, CKAP2, HAUS1, TUBA3E, CKS2, NASP, UBTF, TUBA1A, BDH1, PITX1, SAFB2, HMGB3, RAB11B, ADD1, GOT2, UBE2S, FKBP4, SEM1, TRIM59, KIF4A, ACTG1, ATP5MK, RBM17, MRPL33, CHD4, PBRM1, HAT1, SP3, TMPO, EIF1, RUMY1, XPO1, SNW1, LDHA, C1QBP, FSTL1, RSF1, ODF2, PRRX2, ACAD9, SLC25A44, HMGN2, BRCA1, SF3A1, MT-ATP6, ARGLU1, NAP1L4, FLAD1, IFT54, TNFAIP8, SYNE2, NUDT21, NDUFV3, ELOF1, NDUFS5, LSM3, SURF6, SRI, EIF4G2, METAP2, PAICS, GTSE1, RSL24D1, RAN, NIP7, HOXD13, CCT4, HYLS1, KIF23, UQCR10, NUF2, PPP1R9B, TARDBP, PCM1, CHMP6, ATP6V1G1, NUDT16L1, SEMA3F, CACNA1G, ERLIN2, BOD1, ZFHX3, PHF3, FABP7, MAP2K5, NCAPH, PHPT1, SMC3, TWIST1, COX17, RBM7, RABGGTB, NUP43, CENPS, PTP4A2, HNRNPH3, CDK1, U2SURP, SRF, TMEM203, BRD4, COX14, TIMM13, EEF1AKMT2, HMBS, MT-CO3, STMN1, ASPM, ARL6IP1, SMAD1, G3BP2, CDC26, HNRNPAB, SFPQ, HSPA4L, H2AZ2, PRIM1, STAU2, VPS4A, NAIF1, MRPL35, SAFB, DYNLL2, ATP5MF, SMDT1, BRD8, EIF4G3, XRN2, ZCRB1, NOPCHAP1, ANP32E, HSPBP1, HOXD12, SEPHS1, CNOT1, TAF15, RWDD1, ODC1, TSN, TMEM223, H3-7, DNAJA1, RSRC2, SF3B3, SUCLG1, TMEM167B, COX6A1, EIF5A2, NUP50, SLC25A17, BRD2, HNRNPM, CSNK1A1, PARD3, EIF4E2, MT-CYB, EGLN1, DPYSL2, HSPE1, RACGAP1, HAUS6, HDAC2, RBM26, CENPW, FANCL, NDUFB8, TBL1X, FMC1, CCDC86, CENPQ, RAD21, PPP1R2, KLHL12, MAGOH, HSPA8, ARHGAP11A, SELENOK, TPR, PRDX1, SMC2, WEE1, MTA1, PRRX1, MTF2, CHTF8, MDH2, PSMC3IP, LSM7, PAFAH1B1, HNRNPK, MRPL18, UBE2B, PCBD2, BIRC5, ETFA, CHCHD2, NDUFB2, NFYC, MSX2, PDAP1, BLCAP, KIF20A, MICOS10, EPB41L2, LSM1, CCDC15, TFAP2B, CENPF, EIF4A3, PGK1, PGAM1, FUBP1, HNRNPH1, RANGAP1, CLTA, ZNF423, TACC3, PRC1, CCNB2, HADHA, TSSC4, DTYMK, EHD3, ACTB, SRSF10, KAT7, FBXO5, DUT, WIF1, LSM12, DNMT3B, COPS9, NONO, SDF2, MND1, TGFB3, MRPL41, PTGES3, DLGAP4, MDH1, GLRX5, GOLM2, KIAA1143, ADNP, HDAC4, MED28, CTCF, NCOR2, PHF14, FGFR1, SMARCC1, KGD4, PPP1R7, C12orf57, DDX5, POLR2F, SNRPG, BMERB1, NDUFA1, ATF4, TXN, CPSF6, DNTTIP1, NUTF2, OAZ1, GSR, DHFR, NUMA1, ZMAT5, MIF, FBXO22, NUCLEOLIN, MRRF, HIKESHI, ANP32B, ATP5IF1, COL5A1, PSMD6, RALBP1, CHERP, HMGN3, HMGN5, SEC62, SF3B5, IWS1, MRPL34, SGO1, TWIST2, SPC25, CNBP, EIF1AY, DNAJC2, MRPL9, KIF11, RPS29, SNRPD3, CDC5L, NEK2, NCAPG, SNRPE, TCOF1, H2AZ1, CDC42EP4, SDHA, SMS, FKBP1A, RBM14, PCNT, MT-ND2, CDC45, PNRC2, NDUFA11, DDX46, KATNA1, TUBB2A, HMMR, TCF12, ROMO1, CENPK, HELLS, CD320, CLSTN1, NOL9, USP22, CLNS1A, TRA2A, SPG7, ILF2, ATP5F1B, DENR, NDUFA2, MRPS12, MAD2L1, MRPL57, UPF2, BCLAF1, TIMM10, TMEM258, PPP4R2, SAP30, POLE3, SUMO3, YWHAH, FZR1, TAF3, WTAP, TET3, EIF5, DHPS, ZFYVE19, ATP5MC3, NDUFB6, PPM1G, MELK, TET1, TTC32, MECOM, PEBP1, SKA2, MKI67, CHMP4B, MTFR2, MT-ND1, MT-ND3, SUMO2, DDX1, EWSR1, MIS18BP1, MSX1, PRPF19, DBI, CDKN3, STX2, HSBP1, DLGAP5, USP7, CKS1B, OXCT1, FEN1, SRSF1, OST4, MACF1, TYMS, RBM25, MCTS1, MORF4L1, SP1, RNASEH2B, TCP1, ACOT9, LHX2, ATP5MC1, NFIB, PRDX3, OLA1, PPP2R5C, HDLBP, UHRF1, SLIRP, EMC6, KRAS, DHX38, MRPS14, MATR3, PDRG1, CIC, EIF4H, SLC35A4, POLR2L, TMEM50A, MACROH2A2, ATP5MG, PLK1, U2AF1, MKKS, HOXA9, SNRNP27, NT5DC2, CDC20, KIF15, CDK5RAP2, KIFAP3, DIAPH1, SRPRA, BUB3, USP1, LSM8, LRPAP1, PCLAF, CCT8, GYG1, NDC80, EZH2, G2E3, PSIP1, CIRBP, SNRNP200, UBB, MRPS33, HSP90AA1, PIN1, BRD7, AKIRIN2, TMED10, ROCK1, CAPZB, LBR, LUC7L2, MOCS2, NOP14, MICOS13, PDS5B, SDHB, MT-CO1, HP1BP3, TOMM6, MCRS1, NDUFA13, CHCHD1, MTFR1, MRPL17, CEP55, HOXD11, RRM1, SNRPB, ATP5ME, GIGYF2, REXO1, DPF2, RAD18, GSTO1, BID, CCDC88A, GSN, ZRANB2, PSME3IP1, IGF2BP3, NHP2, BUB1B, SRSF6, SNRPF, DEK, YWHAB, HMGB1, SET, PSMA7, HSPA9, CDCA3, TKT, CDC27, CDCA7L, NKD1, TBL1XR1, SRSF7, CREBBP, PDIA5, PNN, NCAPD2, TPX2, HJURP, TPI1, SYNCRIP, WDR83OS, HOXA13, PPP2R5A, NBL1, MT-ND6, ESPL1, ERH, DCK, CCT5, NOC2L, TOP1, CENPT, MT-ND4, PPIL1, CCT6A, BAZ2B, GAS2, NUDT1, PSMA2, THRAP3, FUS, RTN4, TUBG1, RBM22, USP10, CIRSR, ZC3H13, BAZ1B, PARK7, JPT1, AP3D1, UBE2C, SMIM7, KPNA2, TTYH3, MT-CO2, UQCR11, LMNB2, RBMX, HDGF, AURKA, RFC2, CCT7, TFDP2, PSMD1, ACAT1, MRPS21, ZC3H6, HYPK, METTL9, CENPH, RNF220, CCNB3, SOD1, PDPK1, OTX1, TICRR, EIF3J, PAPOLA, SMARCE1, HNRNPDL, NDUFA6, PPP1CC, LARP1, COX6B1, MT-ND5, RBM39, TERF1, SERP1, KNSTRN, SRSF3, PBX3, HMGB2, HSPD1, MBNL3, COA3, PBK, SSRP1, CNTRL, DACH1, ALYREF, SCP2, CYCS, CCT2, MRPL51, UQCRQ, MAPRE1, EIF4EBP1, TIPE1, COA7, KIF18A, MZT1

Column: 12864_2019_5802_MOESM3_ESM.xlsx-Skin_-_Purple_-_1-name
Caption: we identified marker genes for each of these sub-populations (Additional file 2, Additional file **3**)  Genes with enriched expression per cell population in sample HH29. Genes enriched in the different cell clusters, calculated to be differentially expressed between each cell cluster and the rest of the cells in the sample. p_val: originally calculated p value; avg_logFC: average log fold-change relative to the rest of the cells; pct.x: percentage of cells in the focus cluster expressing the gene; pct.rest: percentage of cells in the rest of the clusters expressing the gene; p_val_adj: p value adjusted for multiple testing; cluster: cluster number in the main text and figures; gene: ENSEMBL gene identifier; name: gene symbol, or name when available; enrichment: ratio of pct.x: pct.rest. (XLSX 551 kb)
Genes (357): ESRP2, RPL26, ZNF652, STMP1, GPX1, PKM, RPL29, TPM3, RPL32, RPL34, RPL36A, STMN1, RPL13, RPL23A, RWDD3, RPS29, KRT19, KLF10, RPS17, CDIN1, HOXC8, FBLN1, CISD2, CLSTN1, SMC3, PALM2AKAP2, RPS12, ECM2, LAMA1, CREB3L2, YRDC, HEXB, RPL37A, HOXC9, EPB41L3, KIF13A, KCNJ15, BIN1, SEM1, OLFM3, SMOC2, KICS2, ITGB1, TFPI, ATIC, C1D, SEMA5A, CKLF, ASAH1, NFKBIA, ATP11B, NSG1, COL4A6, GNG4, PIGK, RPL22, CHMP5, RSRP1, VGLL1, RPS27, ITM2A, LAMB1, PLEKHA7, PAIP1, CNTN1, YWHAB, NDUFC2, MYL12B, GPX8, RPL31, EEF1B2, DMD, M6PR, TMEM87A, EMP1, TTPAL, LAMB4, SCEL, FXYD6, RPS14, STXBP6, ADAM17, S100A11, SPARC, RBBP8, SINHCAF, TSPAN13, ATP1A1, ZNF593, RPS4X, SOSTDC1, RPL19, P4HB, RPL21, LGR4, ARVCF, SVIL, RPL6, RPS3A, CLDN3, MAP7, REEP3, FBXW7, CD2AP, TJP2, RPL14, COL3A1, ITFG1, CAPNS2, ARPC1A, PEX16, ARHGEF3, PDIA6, DDR1, TPT1, RPS15, ARID1B, PHGDH, EPB41L2, WSB1, MBP, RPS23, HSPA2, GALNT3, PEBP1, FGFR2, ARAP2, BARD1, FZD6, CDCA4, EMILIN2, TOMM7, PTGS2, RPS25, RALBP1, KDELR2, SEMA3D, POLE3, PPIH, ANXA2, ACTN1, SULF2, RPS28, POFUT1, APLP2, GADD45B, NCMAP, INPP5A, TP63, EDARADD, WNT3A, F3, SCML2, RPL3, SPTBN1, HK1, RPS3, ASNS, FLRT3, ATP10D, EIF5, RPL28, EEF1A1, UTRN, BASP1, JUP, MGST1, CCDC88C, TSPAN12, RDM1, MFSD1, MDK, ACVR2A, OXCT1, RPS8, ARID3A, TMEM254, PGLS, HS6ST1, CPNE2, ASAP2, HIC2, AGRN, RACK1, RPS21, MYL9, CDC34, ELF1, EMP2, TMEM123, TXNDC17, IGFBP2, SP8, CNPY3, CD151, RPL38, TFAP2A, ARL6IP1, EPCAM, SCRN1, MYLIP, ITM2B, CXCL14, TMSB4X, PRELID1, RPL5, CTSV, PPFIBP1, RPL9, E2F5, ITGA6, RPL24, POGLUT1, RPS6, RPL23, RPLP0, PTPRF, SRD5A3, FAM177A1, SCARB2, RPL10L, CADM1, FAM89A, TEKT5, COMT, RPS13, KTN1, PTTG1IP, PAK1, CA10, LIFR, SMARCAD1, MT-CO3, RPL7A, EEF1D, RPL7, LMO7, CD81, DBNDD2, JAG2, CD99, ABHD12, MT-ND6, COL14A1, FSTL4, FEZ2, GALNT18, FTH1, PNISR, BBLN, PKP4, MPZL3, LDHB, MT-ND3, FN1, EGFR, CTDSPL, LMAN2, CYB5B, FAM204A, RPL37, MYH9, DSC1, WNT6, BTG1, FNDC1, PTER, ITGA2, RPS7, GCAT, LDAF1, ATP2B4, DLX5, MT-ND1, RPL10A, MAP7D2, RPL4, MID1, RPS19, ALDH4A1, CLDN1, EMX2, NANOS1, DZIP1, NAPEPLD, GPI, COBLL1, RPS10, KRT17, CDH3, FAT1, ANTXRL, TMEM59, PRNP, TGIF1, OSBPL1A, CHMP2B, SLC25A4, ACTR3, CALML3, RPN2, NREP, APP, KANK1, ATP1B1, RSL24D1, RPL8, DST, DSP, KRTCAP2, ADAMTS17, DCN, COL4A5, PDLIM1, ATP6AP2, NAV2, SRSF5, LFNG, MTCL3, TMSB15B, RPLP1, ZNF706, HOMER2, CAVIN2, GPC1, TSPO, RPN1, FERMT1, PLEK2, CRLF3, CASP6, PARP16, FKBP1B, ALCAM, HYOU1, RPL12, FABP3, FAU, WLS, EEF2, MYCBP2, TTC14, TPM1, VIT, RPS16, RALA, RPL30, RPS15A, RPL36, COL17A1, GAPVD1, GNPTAB, DAD1, SH3BGRL3, PDGFA, KIAA1217, MTSS1
